Paper: PMC13575156 (part 11 of 18)
Source: Rummagene, which extracts columns of genes from supplementary tables. Genes are given as human symbols even where the study used another organism, and not in the table's order.

Column: 42003_2026_10802_MOESM6_ESM.xlsx-Sheet1-Unnamed_3
Genes (1008): COL18A1, DAP, MLF1, CIBAR2, SERP1, FGFR3, PIM1, HTRA1, CCNB2, CHTOP, ZNF664, CCNF, SIVA1, TNC, CLDN5, TIPE1, KHNYN, NID1, HEPH, TAMALIN, GJA4, POU3F3, BMPR1A, DMRTA1, GPR108, TRIM5, MCM3, SPC24, SLC1A3, BAG3, CECR2, DEPDC1B, COL27A1, PYCARD, TNFRSF11B, IRF8, TSPO, VWF, CDCA8, CNOT3, CDK4, EFNB1, INCENP, DOCK6, SNX1, RAB32, NT5DC2, SMC4, BMF, CELSR1, KIF18A, PTK7, CHAF1A, RBPMS, TEAD1, CNTRL, FBXL14, MELK, SHB, ILF3, CHD6, KNTC1, YJU2, TMEM187, TM4SF1, MACROH2A1, DUSP16, PTGR3, MED12L, UGDH, RTKN2, ZNF521, MXD3, IDH2, DLL4, CCNJL, ZFP36L2, AJUBA, APCDD1, PIF1, FZD2, BUB1B, SRXN1, LLGL1, TCF12, HUNK, CCDC177, TMTC2, SPARC, RNF122, PMP22, CDKN3, FUBP3, FGFR1OP2, PREX2, NUP37, CTSC, DUSP1, BMI1, GCNT2, ANGPTL2, CNNM3, NPC2, PTX3, NAPEPLD, HES6, SOX1, SCUBE2, TLR4, GPC2, CCSER1, AIF1, TAB2, MYO9B, TSPAN11, SVIP, CTNNA1, CBFB, BAZ2A, S1PR1, INO80C, DERA, VAX1, MDFIC, PSAT1, ID4, KNL1, OLIG1, TRIM56, SARDH, GLDC, CHST14, CDCA3, RMI2, S100A6, RACGAP1, ZWILCH, OTUD7B, MYBL2, ILDR2, OTOG, H2AZ2, GAS2L3, KIF21A, INVS, DCTD, CLIC4, TTLL8, MYB, PTPN14, TAGLN2, HSPB1, AKT1S1, CYTL1, EMP2, MYO1B, TIMD4, HDAC7, TBCCD1, CD74, GSTM1, CENPL, LHX2, HEG1, CAPG, CKAP2L, PABIR2, SP100, NRN1, PLXNA2, PPDPF, ZFP36L1, SKAP2, DIAPH3, PLEKHO2, SMC2, CBX2, SLC52A2, UNC5D, CA14, TLCD3A, PHF8, ATP11B, MBD6, CENPW, ABI3, ZNF395, RHBDD1, TRIM41, EVC2, IL6R, MT3, PKN3, RAD51B, MCM8, GJC1, CHRDL1, EFS, PEX12, ASF1B, DLX2, PTPN4, AAAS, ALOX5, FAM53B, BAZ1A, MMP15, GPRC5B, BRF2, PLEKHG2, CD164, C1QA, CPNE1, ONECUT1, CDKN2C, DBF4B, HJURP, SCNN1A, CXCL12, CA12, CENPA, RNASEH2B, PMCH, NANP, ALDH7A1, RUMY1, ZNF34, LDLRAP1, RAD54L, SEPTIN2, CLN6, ZSCAN29, RHOG, AGO1, RGS5, CTNNAL1, MEST, E2F1, ELP4, CD84, POFUT3, TSPAN15, LZTS2, RFX4, CDC14A, SAPCD2, ARAP1, NCSTN, CUTC, DSN1, ASAP1, LAPTM5, BBS4, SEPTIN9, EMX2, PPARA, KIF11, NR2E1, WDHD1, DLX5, GLYCTK, P2RX4, PON3, QSOX2, WASF2, TRIM35, ASAH1, BUD13, UNK, NDC80, SMAD5, CPA4, NRP1, HES1, IL11RA, KIAA1755, CAVIN1, POU3F2, ANTXR1, SNRPB, WDR62, MID1IP1, XRCC2, HDGF, POLG, CASQ1, HBQ1, ZFHX3, ARHGAP27, ZNF70, RIF1, STC1, SKIDA1, HPCAL1, RHOJ, TMT1A, CRKL, ESPNL, SOX9, GPT2, CCDC180, TRIP10, MEX3D, ATAD2, ACO1, FSTL4, P2RX1, MEGF10, CEP63, SPC25, IGFBPL1, IQGAP3, PHC2, TRIP13, IGDCC3, MED12, ELN, ZNF219, TOP2A, TEAD2, GAB1, CEP72, CHPT1, SEPHS1, MGMT, PRKD2, ITGB1, CHEK1, AP3B1, CREB3L2, CENPN, FZD8, SGO2, PLPP3, ECI2, DCT, ALDH4A1, NEUROD4, MYO1H, KMT5C, DISP3, FKBP10, MBOAT1, STAT5B, PAG1, SYTL4, SLC15A2, DECR1, ACSF2, TMPO, NMI, FOXO3, HEPACAM, TPM4, KIF15, TROAP, MKRN2, HMG20B, PRDM16, TIMP1, INSM1, JADE3, PDGFD, LMNB1, POLQ, FOXP4, MPLKIP, MMP14, MCM10, ENG, CUTA, COL6A2, COXFA4, PLS3, E2F2, BORA, EEIG1, ZBTB20, TYMS, PIMREG, MOB3B, DUSP10, IRAK1, ZXDC, CRYZ, WWTR1, CDC25C, DBI, ORC6, RIN2, TNFAIP8, PDGFRB, GSTM2, FRMD8, POU3F4, VCAM1, ATM, CCND1, MPPE1, ZNF646, PDGFRL, CRB2, MEX3A, KANK1, ARHGEF39, PLCB3, PARD3B, OLIG2, CDC42EP1, PPP1R36, NACC1, STK17A, LRRC18, SLC7A2, TGM2, DMRT3, ARHGAP11A, PNRC2, GAS1, MTBP, ZIC2, RNF144A, ETV5, ZEB1, SP8, CKS1B, MANEA, SRSF4, YAP1, CCDC167, MID1, TEKT1, DMAC2, PTPRC, AURKA, STAT5A, FERMT2, ZIC5, PAK4, SF1, NHLH1, ZNF704, BBX, RPL13, PLEKHG1, ATP10B, ZNF608, GINS4, ESCO2, GPX8, ZNF703, RCN2, ATAD5, SPATA6, MCM5, CENPM, PARVA, INHBB, AASS, SFRP1, TRERF1, BCKDHA, MYH11, AMOTL1, IL1B, ANXA5, GSTM3, MMS22L, CDCA7, CDCA7L, FANCA, PAIP2, ADIPOR2, PHIP, TJP1, CEP128, USP28, PRKRIP1, MAP3K20, SMARCA5, NOTCH2, HCFC1, WDR76, WSCD1, PLEKHG3, ACTN4, TLN1, PAXIP1, LAPTM4B, PTCH1, ANP32E, INPP5D, BRD1, ARHGEF40, POLA2, HAUS4, MEIS2, CCDC88C, NFATC4, SRCAP, TOMM40, HSPG2, ITGB8, SP1, ALKBH2, SHKBP1, MANSC1, NFIC, EFHD2, MIS18A, CSRP1, CHST3, VIM, ADGRG1, FGFR2, KCNH8, KIF20A, PROM1, MAP3K1, CEP55, GPX3, FANCD2, NRBP2, AADAT, TRIM47, CCND2, EOMES, DLL1, FLNA, LEF1, TIMELESS, ST18, SEPTIN8, E2F8, SPPL2A, IER2, MAML2, SCPEP1, EXOSC9, EPHB4, TANC1, MXRA8, MTUS1, DIPK1C, AURKB, RGS18, DHDDS, DDO, QSOX1, ACVRL1, NCKAP1L, TSPAN12, PTPN13, TMEM98, ARHGAP19, OLFML2A, DIO2, CDC14B, NOS1AP, CGAS, SUSD6, BTG1, LSM4, AHNAK, HMBOX1, SDC4, KDM3A, TBXAS1, MCM6, KIF2C, PER3, MN1, S100A13, SEMA5B, NOTCH4, CPT1A, RPRD1B, FAAP24, SPI1, RAD51, CDH5, MYH14, RECQL4, CIP2A, SFR1, RCC1, LRP4, MSI1, SERPINH1, TP53I13, TNFRSF19, CD86, HIPK2, PRAG1, SRPX, PLSCR4, ZFAND3, SMOC1, GTSE1, MRPL48, UHRF1, TMEM97, NELFE, PDPN, RBM23, PRR11, CENPE, STXBP4, MFNG, CHTF18, ITPR2, CHD2, SP9, PEA15, RASSF8, BTG3, TTK, GINS1, CYBA, CCDC102A, SOX2, XRCC3, ADAMTS19, TJAP1, SAAL1, GCDH, RGS3, MYO10, TP53RK, ELAVL1, RHPN1, SP2, PPM1D, SHCBP1, PALLD, GLI2, LTBP3, CCDC18, CDC25A, TMEM134, ZNFX1, SESN1, STIL, TGFA, SCAMP4, RFC5, FBXL7, NEK9, NCAPG, LCP2, TGIF1, MAP3K14, TMBIM1, DTL, CITED1, MSN, SALL1, ITPRIP, GRAMD2B, CDC45, TJP2, C1QB, GPSM2, EZR, EED, DOCK1, SLC25A21, BLM, LRP5, PPWD1, PRKD3, EZH2, GEN1, RASSF9, HOPX, NUMA1, CTSH, SGO1, GNA15, TSPAN33, TNS1, MYBL1, MCM2, SLC25A20, MARCKS, H2AX, SLC46A1, PRKX, ASB1, SLC4A2, MINDY1, MRC2, MYH9, CRTC3, SYT2, NEDD1, MCM4, SLC43A3, ARHGAP25, STK38L, USP40, CMTM5, NQO1, HAT1, PHF21B, RHOBTB3, CENPF, IFT43, BTBD17, CRAMP1, KIF23, MIMS2, TMEM164, PIH1D1, ABHD4, HES4, HNRNPA0, BHLHE23, POLE, BLNK, SOX21, RPL28, TRIB1, KIF14, SLC39A1, CX3CR1, DACH1, CDK6, NES, CTC1, PBX3, ERAP1, SPART, RFTN2, SYDE1, CD180, TPP1, GINS2, FGFR1, EAF1, NCAPD3, SYTL3, IRF5, MYT1, NCAPG2, RNASET2, BUB1, SLCO2B1, ALDH16A1, PLK1, FKBP5, FAM117A, AK2, TLR7, TCF7L1, IFITM2, TMEM123, DNAJC1, PLEKHA7, ZSWIM4, TCF19, CDK2, HYKK, GSTT1, CALCOCO1, MMRN2, DMRTA2, NXN, CCN1, PRTFDC1, FEM1A, CSF1, PHGDH, XYLT1, NUP214, CCDC8, DDR1, SCRT2, SKA1, CYYR1, IRF2, OSMR, PBK, EMP1, ECT2, ZCCHC3, ZNF3, TMEM256, RCC2, BTG2, RCOR2, KCNAB3, CCNA1, FANCC, LRRC58, CWF19L2, TRAF5, XKR5, SLC2A8, SMO, SPATA13, KIF18B, MCAM, NEK7, CHEK2, TMEM243, MFAP4, APBB1IP, ADORA3, HAVCR2, JAM3, NEIL3, ANP32B, RBM38, E2F7, CENPI, KIAA1614, TCF7L2, CCDC50, DHRS3, BRCA1, VEGFC, SOX10, NOP14, NNT, OAF, TK1, SEMA3G, GLI3, FAM181B, NHERF1, LYN, PHF19, SOX6, CTBP2, ASRGL1, INTU, EMP3, LFNG, ITGA6, NFATC2, AMOT, MEN1, POLE3, TBL1X, GADD45G, GLI1, DHX38, ATL3, BOC, INAVA, LIN9, CASC3, RCN1, ZNF438, NRARP, CD82, CD9, CRB1, SLC2A1, FOXN4, RND2, RHOQ, GDPD2, NOTCH3, MICB, UPF3B, RGS10, PLAT, RFC3, CHD7, PLK4, SLC4A4, SREK1, KATNAL2, INO80B, CREB5, MAGI1, TREML1, KCNJ10, PARPBP, INPPL1, RAD51C, AP1S2, RAD18, ZFHX4, JARID2, STAB1, PCLAF, SUCLG2, ID1, ATPSCKMT, RAD54B, CCDC134, EPB41L5, DIRAS3, TESPA1, ARHGAP17, P2RY12, CDK18, STON2, HCK, CSF1R, SLC25A37, TMEM63A, SNX8, NCF4, STK3, MSI2, ITGB5, BARD1, SLC12A7, FANCG, HES5, TFAP2C, PTBP1, POLA1, ARFIP1, AMPD3, CDK1, BCL2L12, PAX6, ARHGEF26, SAE1, F2R, PIEZO1, CILP, PCK2, HEXB, MTHFD1, PRDM5, SEMA3B, ABCA1, RUNX1, TUBD1, LAMA1, NXT2, MIS18BP1, HAUS8, CNTLN, CENPT, EGFR, NTN1, ACADM, ARHGEF7, UACA, ADAMTS4, ARAF, ZSCAN30, FOXF2, UBE2T, DOCK5, MOXD1, ROBO4, GFAP, GAMT, HGF, RDM1, TACC3, SZRD1, MS4A4A, CETN3, DENND1B, RAB8B, ANKRD13A, CORO2B, TMEM54, LPAR4, RAC2, PCIF1, DEPDC1, PALS1, SPAG5, ZGRF1, MMRN1, NEMP1, AKNA, MTERF1, ZNF536, THAP7, SDC2, PPP1R13L, SAMSN1, AAMDC, TCF25, SAP30, MGME1, EML3, DBF4, ESPL1, LRP8, APPL2, TET1, SOX8, LBR, CENPV, FANCM, FOXN3, FAM89A, RBPJ, XAF1, NUDT1, NEK2, MAP3K7CL, ATP1A2, GIT2, TAF1, CENPS

Column: 42003_2026_10802_MOESM6_ESM.xlsx-Sheet1-Unnamed_5
Genes (79): TAL1, CGNL1, SLC7A8, SLC6A12, SASH3, ELK3, ALOX5AP, JCAD, LPL, CD93, EDNRB, SEMA4D, EPAS1, GIMAP7, TGFBR2, ARAP3, IL10RA, ETS1, S1PR3, FYCO1, SLC38A3, BSG, CRTAC1, CD14, SEMA5A, PIK3CG, COBL, ALDH1L1, TTYH2, MMP2, BCAN, ARSL, CD53, SOX18, KIF1C, TRAF3IP2, GRIN2C, ANXA11, COL6A1, NKX2-2, MYLK, ACTN1, APOD, TMEM176B, TIGIT, SLFN5, PLOD2, TBXA2R, PDK4, HTR1A, ITPR3, LIMS2, C1QTNF1, TNFRSF1B, P2RY13, IL13RA1, PLXNA4, GPR137B, CYTH4, RGCC, BGN, C1RL, UNC5B, BIN2, PDGFRA, CLEC6A, MMP25, ARID5A, GGTA1, LGALS9, FCGR3A, BCAS1, PLEKHM2, ITGAL, LYL1, SAMD4A, C1QL2, PARVG, USHBP1

Column: 42003_2026_10802_MOESM6_ESM.xlsx-Sheet1-Unnamed_7
Genes (809): CHST3, HSD11B2, MCM5, CD74, MYH14, HUNK, DNAJC5, ACVRL1, STING1, TNFSF10, MCAM, DACH1, DHRS3, KPTN, CCND1, CAVIN3, SEMA3G, S1PR1, ADORA3, TLR4, MECOM, ARSB, EYA2, GBP5, RHOJ, TM4SF1, ZIC5, NES, PLEKHA7, DPF3, MICOS13, COL27A1, CDCA3, COL18A1, ST6GALNAC6, NEK7, COXFA4L2, CLDN5, TGM2, RAB11FIP3, UACA, PLEKHG3, EVL, RFTN2, PDGFD, BIN2, ITPR2, TMEM45A, COX4I1, MRC2, SBK1, NDUFA3, EEF2, ITPRIP, LRRC36, MEGF11, EVI5L, EIF3K, ARHGAP25, KLF2, EBF3, GFAP, BAG3, STAT5A, ITGA6, SP9, SLCO2A1, VAX1, ILDR2, ARSL, CMTM5, MGST3, ELFN1, SLC4A2, RGCC, KCNE4, PTPRC, RPS14, ETS1, ROBO4, OPLAH, EBF4, ISM1, EEIG1, EHD2, IL13RA1, DOCK10, TIMP4, IFI6, PON3, ALOX5, PLEKHM2, PMCH, GATA2, DLX6, ADAMTS14, ST3GAL6, COL6A1, EMCN, RPL13, TOMM40, C1QL1, CD34, ABTB3, SOX18, NUDT16, ECSCR, LFNG, CENPX, PCTP, CSRP1, TJP2, RASGRP3, TRIM47, SPIRE2, NOTCH4, BCL2L12, ACSF2, TNFRSF1A, SDC2, GYPC, DLX1, NDUFA13, MSI2, DNMT3A, CD248, HDAC7, ABCC9, TMBIM1, PTCH1, NECAB2, BUB1B, FZD10, SLC25A23, CENPF, FN1, SEMA3B, ELOB, ANXA2, PKDCC, TMTC2, KIF1C, NKD1, EGR1, IFIT3, CYGB, MAP1A, SH3TC1, COL5A2, NECTIN2, ELN, SMTN, SPATA6, TIPE1, TNFRSF14, CCDC30, ABHD17A, TYROBP, CABLES2, DDR2, VAMP5, OGN, MANSC1, ERG, ANXA11, RPS21, INPP4B, HRH3, SLCO2B1, GIMAP4, ABCB4, DEPDC1, NID1, TMEM176A, SOX10, GAMT, GAB3, PCBP3, ATP1A2, MPZ, ZDHHC1, MPC1, ATG9B, SUCLG2, SLC38A4, NELFB, CCDC183, CDK1, MAGEL2, YIF1A, CYTH4, CP, LHX1, IGFBP7, TMPRSS9, CEP55, NXPH4, SARDH, RPL28, PIF1, PBX3, TLN1, STRN4, NDOR1, BMP7, ITPR3, TLCD3A, IZUMO4, TMEM250, TENT5C, SEPTIN9, CDC14B, ADAMTS12, BMP4, SP100, RIPK3, GAD1, SIRPA, HHEX, EDNRB, SCAMP4, PPDPF, MYCT1, SLC52A2, TACR3, RASSF9, EPHB4, TBXAS1, PAX6, HSPA12B, MGMT, EMP3, TEX22, NQO1, KIF20A, ABI3, EVC2, OST4, ABTB2, SLC12A7, CLN6, RASSF5, PRKD2, RAB13, CLYBL, COL1A1, COLGALT2, CLDN11, ADAMTS4, TIE1, ARHGAP42, LEF1, MAP3K1, STAB1, GALNT9, NCF4, PRKCH, NAAA, TGFB1I1, CDC42EP1, GPR137B, TBC1D16, GPX8, ACTN1, EAF2, P2RX4, HBQ1, CLPP, VWA1, GJA4, ZEB1, TROAP, UBAC1, IL11RA, PTPN14, LHX9, FLT1, AHNAK, PODXL, SERPINH1, TNS1, ALDH5A1, PRDM5, KDR, TK1, HLX, RPL34, ZBTB46, MIS18BP1, MMRN2, EEF1A2, CSF1R, CDH5, MAP2K2, DENND4B, HCN2, MAMLD1, LRP5, MYO9B, NFATC4, GRAMD2B, LAMB4, CRTC1, MCF2L, RAB11FIP4, CCDC92, KANK2, MGST2, RGS5, DLX2, GNG7, ZFP36L1, ZNF467, ENG, MT3, CDCA7L, FAM43A, ANKRD9, SMIM10L2A, NOL3, PIMREG, GDF5, CD14, AJUBA, HAPLN1, TFAP2C, DUSP5, FYCO1, ITGA11, ITGA5, GRWD1, TRIP10, RGS22, FKBP10, ELK3, TTYH2, PKN3, NHERF2, MAGI1, BLNK, GGTA1, SPARC, MLF1, MERTK, ASB1, NANOS3, DMRT3, AMOTL1, EPB41L4B, COL6A2, FAM110D, ZNF503, NPTX2, OSMR, CHD7, HTRA1, VASH1, TIMD4, TESC, COL19A1, RPL11, LDLRAP1, NAA38, ADGRL4, SKAP2, ARHGAP27, LYN, EDNRA, BTBD2, RGS18, PLSCR1, EMP2, E2F8, PIK3CG, SMAD6, TFPI2, TYMS, RPS25, ITGAL, EEF1AKMT4, ZBTB16, SASH3, VSTM4, CLEC12A, CRYBG1, SLC7A8, CCN1, GPR146, SRPX, ID3, IL17B, NOTCH2, TCF7L2, ARHGEF15, PIEZO1, S1PR3, MOXD1, NFE2L2, CDKN2C, MCM3, GRM4, AHSP, SOX7, NCKAP1L, PRDM11, DCBLD1, RNASET2, PDGFRB, AIM2, TPP1, CRTAP, FLNA, HJURP, VSIR, TAGLN, HES4, MLKL, BST2, DEPP1, SLC6A12, BCAN, SOX13, HEY2, FBXO24, UBASH3B, C1QTNF5, DYSF, EBF2, RBPMS, BHLHE41, ATP5IF1, PI16, INPP5D, NDUFA11, TP73, PTPRM, SYT2, TPPP, PLSCR4, SYK, ANGPTL2, ATPAF2, ZCCHC17, CTSH, ZIC2, PLOD1, IRAK1, MMP2, AIF1, GMFG, NID2, UPP1, ZNF704, DMRTA2, C1QB, ZNF771, LILRA6, TGFBR2, SOX17, CEBPD, CXCL14, RELN, WIPF1, CAVIN1, MCC, COL1A2, CXCR4, SLC22A2, PRKCD, CENPA, LAMA1, RASL12, EIF3F, MEGF10, PLEKHH3, EGFL7, SELENOM, SPOCK2, NRXN3, CALCRL, PINK1, TAC3, EGFR, APLNR, NR2E1, NXN, DOCK6, FLYWCH2, WDTC1, TFE3, CASTOR1, PGF, SCARB1, LYL1, GPR176, CD93, ST18, TNFAIP8, PRPH, RBPMS2, TIPE3, SHCBP1, MMP25, SELENOP, PMP22, PLS3, SLC15A2, RAPGEF1, HSPB1, PIK3R6, STAC2, GGT5, ADGRF5, CYB561, ARHGEF40, CARD19, IL6R, BMF, JCAD, KCNH2, CXXC5, CYP27A1, SOX6, WDFY4, AKT1, BSG, KIF18B, ADARB2, PPP1R12C, PARD3B, SLC7A5, ARHGAP29, FOXF2, TACC3, DMRTA1, TBX3, ZFP36L2, SCPEP1, PEAR1, RAC2, OLIG1, CYYR1, SP8, ARAP1, PHF2, NACC2, STC2, BCL6B, RASA4, FOXJ1, ARAP3, EPHA2, SOX2, CD99, HSPG2, ANKFN1, NRK, PNOC, FMOD, COL4A6, EEF1B2, PARVA, CCM2L, SAMD3, VCAM1, B2M, XRCC3, PEMT, CCDC57, TRAF3IP2, NDUFB10, APBB1IP, EMP1, C1S, PDK4, HAGH, ST8SIA5, ARID5A, PCDH12, ARNT2, XKR5, TRIM56, TNIP2, TFAP2A, IRF5, S100A11, TBX18, FGFR1, EGFL6, TCIM, EBF1, ZNF618, LAPTM5, PTOV1, PARVG, COX5B, CHEK2, ADAMTS9, SAMD4A, USP13, INAVA, PRDM1, TNFRSF19, TRIM5, SLC2A1, PCED1A, C1QA, KIF11, SDC4, SOX9, SNRK, AQP4, ALAS2, PAK6, ARX, PAMR1, DUSP6, CMTM8, DNLZ, PKD2, ZNF536, KLF13, HTRA3, ID1, RCN1, FOXD1, APCDD1, MS4A4A, SLC25A39, TIGIT, LAMA4, STK3, PRAG1, MPRIP, IRF8, CHCHD10, BEND4, EGFLAM, PLVAP, SEPTIN5, BARHL2, PKMYT1, DAP, KCNA3, ZNF608, GIMAP7, GEN1, ZNF34, PPM1M, TMEM204, CX3CR1, EMX2, ERICH2, RECQL4, SLC38A3, FNDC10, MARCHF8, GIPC3, SSPN, PLCB3, MRC1, FLVCR2, PYCARD, MBD3, SLC66A2, E2F2, ICAM2, GTSE1, EPAS1, PLAU, TREML1, RAB32, SLC35G2, NHERF1, CLEC1B, BATF3, SEMA5B, GBP1, APOL5, USHBP1, LPAR1, LAMA5, TBXA2R, SRGN, NHLH2, PXDN, MZT2B, VEGFC, GIMAP1, TMEM123, ZNF366, HEYL, BRF2, MFNG, SLC2A8, MXRA8, SLC25A1, DSC1, MAL, FBXL16, CAST, ITGB5, TPM2, PDZD4, CCDC69, ARHGAP11A, WIPI1, NIBAN1, RRAS, ADCY4, COL5A1, SAMSN1, WWTR1, UNC5B, TMEM176B, HAVCR2, CCNB2, GNA15, MGAT4B, COLEC12, PDLIM5, THAP4, DLX5, TLR2, COL4A1, SNRNP25, LAMC1, TAL1, TMEM47, GMPR, NOTCH3, EML6, COL8A1, MYH11, GUCY1A1, SPI1, COL5A3, MDFI, IQSEC1, NFIC, ADRA1A, C1RL, LHX6, SMARCAL1, LHX5, TEK, CCDC9B, DGKG, MYH9, RAMP2, CAPG, TRERF1, HMOX1, FLT4, LIMS2, MFAP4, HIPK2, MYO10, RAB40B, PDGFB, NFATC2, PALLD, BICD2, SRCIN1, TEAD1, RHOBTB3, ZNF385A, LGALS9, CENPE, AMPD3, PROCR, RFLNA, TAMALIN, TSPAN32, TCF7L1, ADAMTS1, BARD1, NHLH1, NPAS1, ANP32B, PLA2R1, STAT5B, S100A6, FLI1, TIMP1, TMEM132E, OLFML1, GSTP1, ANXA5, OLFML2A, CD180, S100A13, SHE, CD82, WASF2, NDST4, BCAM, NPC2, PIK3R2, WTIP, NPAS3, CTSC, SPC24, SUSD1, TCF25, FOXC1, CYTL1, ZFAND3, SALL1

Column: 42003_2026_10802_MOESM7_ESM.xlsx-tsCP_e28vse37_results-Unnamed_1
Genes (1053): FUBP3, GCNT4, EFNB2, PITPNC1, SUN2, UPF3B, FAM193B, ANTXR1, PCBP3, CDK12, MBD6, BAG6, CHD1L, ADAMTS6, NAT16, SNTB2, FBXO11, MCM7, NAA40, SYT6, ASF1A, PCGF2, ARMH4, ADRB2, CTBP1, CEP250, ENTPD6, CDK2, NRSN1, SLC15A4, ALOXE3, ETFDH, IGF2BP1, ADAT2, MPP2, EML3, SLC71A2, PLPPR5, SYNCRIP, NOP2, MRPL4, SLC37A4, DPY19L2, NUP214, SDK1, PHYHIPL, RASA2, ATP11A, NDRG1, DOCK7, THOC3, LMO7, DLGAP4, FZD7, RDH10, NPHS2, RECK, SNX32, SSH2, PPT2, ERAL1, LRBA, ATAD2, FLYWCH1, DSP, USP45, NFIA, DAB1, KLHL3, SLC4A9, LRRC42, RYR3, CTU2, RRBP1, SCRT1, ANKEF1, NELFA, CES4A, DDX56, UBAP1, CTTNBP2, XPR1, RPP40, ZNF664, SPTBN2, ACTN2, TRAPPC6A, PTPN11, TRMT13, SCNM1, GSTM3, SPINDOC, SASS6, GRIA3, KCNQ3, PPARD, AMER2, RTN4RL1, UNC13B, CHD7, GADD45A, TIMELESS, UBAC2, INTS6L, SLC10A1, EFNB1, MCTP1, CEP120, FKBP15, CD101, NT5DC2, DISC1, TBR1, HES1, FAM50A, CBFA2T2, SLC41A1, TRIM8, PPDPF, DTX2, STX2, RTTN, YJU2B, DDX39B, PKP4, PFKFB2, AMH, PLD5, EEPD1, CST6, CDR2L, FRYL, GUCY2D, SPOPL, BAZ2A, KDM3A, CPSF4, DENND4A, ADAM17, ACTG1, RSPO3, RSRP1, TTC12, SPG21, ZSWIM4, BICC1, EFCAB5, GRIA1, FAM117A, MAN2B1, TEDC2, NCAPH2, NCAN, CACNA2D2, CDKN1A, LRWD1, MAP3K6, TMEM38B, ZNF248, HACL2, RAB30, RBM38, KIF15, FADD, DACT1, EPHB4, ACP6, TIAM2, SCUBE3, PIGG, CREB3L2, SH3BGRL2, ZKSCAN7, RFX5, GJC1, ACCSL, PADI1, LIX1, PCNX1, MITD1, ZNF74, METTL27, PDK1, FTSJ1, SHMT1, AHCTF1, TAF5, LGR5, RNF223, RIMBP2, ZMYND8, ATP6V0E1, IGFLR1, GDPD1, ATXN7, FEZF2, AKAP8, TDO2, CARMIL1, MYO1H, TRPM7, RPS6KB1, PPM1E, ALG9, ANKFY1, CEP95, FAT3, SIK1, SFRP2, GPIHBP1, TSKU, PATL1, SLC37A1, FRMPD3, CENPW, ASPSCR1, MTMR12, GTF2IRD1, NCKAP5L, HMG20B, GNA13, GLT8D1, ITFG2, ZFYVE19, JAG1, TOB1, IRF3, SHB, LARGE1, CRAMP1, TMEM165, PPFIA1, IDH3G, RNF44, SRA1, DCUN1D2, SYPL1, USP7, RAP2C, HK2, SLC66A1, MYT1, KANSL1, SP1, CDC42EP4, OSBP, PNRC1, PLK1, PPP2R1B, INHBB, LRATD2, DCC, BTG2, PIPOX, CFAP119, WLS, VIM, PKHD1L1, SPIDR, ELAPOR1, LIPJ, SCAF4, NYAP2, DNMT3B, RETSAT, HIF3A, DENND2C, ADI1, DDIT4, KCNAB3, EIF4EBP2, PRDX2, CCNI, ING1, APBA2, REST, DENND2A, LY6E, FAM222B, ZNF280B, CFAP100, BANP, ZNF565, TOR1AIP1, RBP1, EPN3, CHTOP, CFAP43, MAB21L2, DISP3, TCERG1, RNPEP, ZFC3H1, CABP4, SEMA4D, USP40, GSE1, EFR3A, HROB, NETO2, AQP11, TNFRSF17, CFAP74, HEXD, IGF2BP3, CHSY1, CHRNA4, ZKSCAN8, LUC7L3, ZNF76, ESYT2, NIT2, PREX1, TSEN54, INA, DLG3, HNRNPDL, WFS1, FOXO6, GRN, CLK4, ZNF470, RCOR2, SRSF5, PGGHG, ANKRD27, NATD1, CACFD1, MAML3, NHLH1, PPP1R1B, PRPF19, MXD1, ZFPM2, RBBP6, MSTN, KYAT1, IFT172, CHODL, HYDIN, SRRM1, EIF3F, LCOR, NOMO1, PLVAP, KLHL17, PHF20L1, WDHD1, IQGAP2, PRDM15, ARHGAP11A, ZDHHC16, CLASP1, SRPRA, WDR55, NEUROD2, COL13A1, CEP72, ZNF646, ZMYM6, DTL, SMPD4, PUM1, TWF2, CPSF7, SLC35F3, SLC9A5, WBP1L, SUCO, DNA2, IER5, CRKL, SON, TAF5L, NOC4L, FNDC3B, HIPK1, SLTM, FCSK, P3H3, EML6, NCSTN, URB2, ADORA2B, TMC6, ADAMTS3, TOP3A, POLR1B, CDH24, FAM117B, LRIG1, IGFBPL1, ID2, ABHD12, DUSP11, EPPK1, TMX1, NREP, PEAK3, BCAR1, PXN, KDM5B, MCM4, MRNIP, PIM3, SH3KBP1, DDX25, TMEM131L, IP6K2, N4BP1, RBM42, TGIF1, FGFR2, CTC1, PTX3, RBL1, TEX14, IGF2BP2, LMBR1L, HOGA1, TNRC6A, GFOD1, XYLT2, SLC45A3, RAF1, CTSF, KIT, KLC4, PPP6R2, MLYCD, EXT2, SOCS1, CCS, TRAM2, KAT6B, UBE4B, GPRC5C, IRF2BPL, AXIN2, KCNK10, ZBTB7C, TTLL4, LDB1, GLB1L, HIVEP1, ZDHHC9, NFYC, CCNL1, PCMTD1, TMEM98, SFSWAP, DCAF11, RNF39, SAV1, ATOSB, BOC, PHF21B, RHOBTB3, WARS2, NHEJ1, IKBKE, OSBPL5, PTPRZ1, ANKRD10, ISG15, FBXO3, TINF2, GM2A, LMF2, FANCE, FRMD4B, CXCR5, STXBP2, ABHD6, RAI14, RIPK4, STKLD1, MAU2, SCRT2, PRKD1, SLC20A1, PAXIP1, TMEM201, MBD1, SUDS3, AKT1, YPEL2, TSC22D2, RUNDC1, IDUA, ACCS, GLCE, GSTM1, TUBG2, P2RX1, BRSK2, PBX1, GPANK1, HSPBAP1, PSPC1, ROCK2, CEACAM16, PXDN, UIMC1, ECM2, MMP14, PAXBP1, PRKX, CHIC1, BCL9, FANCL, VLDLR, RGS9, GFRA2, EZR, NRN1, EZH2, PLA2G15, SUSD4, EDN3, PPP4R4, SOX5, ZCCHC8, JHY, DDX59, ADA, TET3, RPS29, LZTS1, EZH1, ANKRD6, DCAKD, CDK20, NEIL1, PPP2R2B, PTS, NAB1, TTL, GGPS1, HBP1, TMEM108, NFYA, EFNA3, BICD1, TFB1M, PPIL3, CBX8, DUS2, CECR2, AURKAIP1, ESRP2, SNAI1, HDAC6, PLAA, PRIMPOL, AFF3, FRAT2, PIK3R3, CLINT1, HINFP, TFG, SLIT1, CREBZF, RANBP10, CD177, CYP2C19, DNAH9, GALC, GTF2I, KMT2E, MEGF6, SETDB1, NCAPG, CEP295, SLC17A7, DRC8, CELSR1, TTI2, WDR26, APEX2, KCNMB4, ZNF202, ACMSD, HIVEP2, RBPJ, CDON, NCKAP5, SAFB2, NIN, STARD10, CHGA, MINDY1, FCGRT, ASTE1, SRD5A3, SAFB, KLHL24, FGF18, APH1A, B3GLCT, STIM1, PROSER1, DUSP1, ZNF34, IGLON5, DPYSL4, CREM, NOL4, PLA2G12A, TIMM21, YBX2, SCUBE1, SLC20A2, SNRNP70, MSI2, ECH1, EDEM3, AJUBA, TACR1, NPC1, VASH2, PTGER4, ZHX3, RBM4, LUC7L, CNTROB, MAP3K3, CXXC1, SPRED2, CYP39A1, ZBTB2, RANBP9, FOXG1, PRR14, ELF2, ST18, STXBP5L, CACNB1, SNRPB, MARCHF3, URB1, PDIA4, OSGEP, NGDN, ANXA4, QPCTL, CLGN, CORIN, BCL2, KIF26A, PDE2A, MEF2D, GGCX, KMT2C, PTBP1, SH3GL2, SCN8A, IRF2BP2, DPY19L3, USF3, KAZN, ATXN7L1, RAB34, SLA, SPPL3, NEUROD4, LGALS9, SETD6, SECISBP2, ABCC1, RASSF7, CFI, FOXP4, TP53, PDHX, GPAT4, TRIT1, SKIDA1, EBF3, COMMD3, MED24, NEDD9, ZBED3, ARSA, MLLT10, CHD1, DOCK3, LIF, SLC25A53, PDCD11, DHX34, TMEM185A, STARD3, PTK7, ANKRD44, LMAN1L, SMAD9, TNR, PABIR2, RAP1GAP2, SMO, SAP130, FNBP4, AKIRIN2, IGSF21, GUSB, BAZ1A, MAN1C1, ACVR1B, LHX1, MPDZ, DDIT3, AP1G2, TEF, DMRTA1, ALG6, TMEM109, SERAC1, PROKR2, CRHR2, MINDY2, CAMK2A, CRLF3, NINL, CHST10, SIPA1L2, MYBL2, POLD2, SAMD10, RAD1, GANAB, PRR3, SESN3, PHC1, MKRN2, MCUR1, NYNRIN, DONSON, TLE1, CEP128, ARID3A, RBM45, ESR2, CCDC187, RAI2, CDKL3, PGAP1, ITGB1, ZNF574, MMS19, PLCG2, TMEM132A, SRSF11, NEUROD6, SYT10, NUP85, CCDC142, PET100, BCL11B, STK38, PLBD2, STARD6, SAP30, TP73, GDPD5, GHR, FURIN, CDCA7, SHISA7, POLH, TECR, GPT2, CENPV, SLC38A2, RNF157, TBC1D19, ZNF334, PPARGC1B, SMARCD2, SLC9B2, APBB3, PLPP6, ZNF583, SCAMP4, SRSF7, DPF2, ZBTB49, EAF2, SLC4A11, UBTD1, ZSCAN20, IGF1R, ZNF467, AKAP17A, POC1B, AUTS2, TRPC7, HECA, POU2F2, CADM4, AHCYL1, SPIRE2, UBAP2, SMARCA4, PLAG1, SEMA6A, LRCH1, MDGA2, HECW1, METTL17, TMEM170A, DGAT1, LRRTM4, MED12, KHDC4, FBXL14, TEX10, TMEM219, DDX17, TIPARP, CHUK, SYTL3, KIFC1, RIPPLY2, TLE7, IMPA2, STK26, ZNF618, RCN2, UBE2V1, MPP7, B3GAT1, LRP8, MFAP2, TM6SF2, FZD2, MAD2L2, ITGA2B, DENND2B, FOXN3, NUAK2, SLC22A4, SUV39H1, BMI1, DDX42, RBM22, PAK4, SNRNP40, NFIB, CSF3, PSRC1, ZC3H14, ALAS1, UBE2G1, LMNB1, TOR1AIP2, PAFAH2, NXPH4, ZNF142, CNTFR, KANSL1L, POU2AF1, CCN6, CBX2, SBNO1, GALNT15, ABCD4, EMX1, ALDH4A1, ARAF, BTG4, CEP162, PARD3, RCC1, HS6ST1, SLC15A3, SORT1, OLFML3, BCL7A, KIF1C, MTR, SKAP1, CHKA, KDM1B, SRC, ZNF573, SLC4A8, INPPL1, CASC3, TRABD, UBAP2L, HCN1, GPATCH8, SLC25A29, DRAXIN, SIPA1L1, NAPA, KCNH2, CEP63, TTC31, RARG, SENP2, VPS16, IQCB1, GMPPA, PIAS4, PHF12, SMOX, MTRR, C8B, TLNRD1, CPXM1, H2BC21, TRIM35, PLCD1, LDHD, RARS2, BUD23, FLVCR1, PHF8, NKX2-3, NR1D1, PIGB, FAM76B, TCOF1, FAM180B, PRG4, BRD1, SF3B1, ZNF205, UBXN2A, CHD6, DSCAML1, TMC8, ALKBH3, PHC2, FGGY, CBLB, RTEL1, CCDC77, CACNG4, PELI2, UBR5, PTPDC1, CABP7, RNF122, CHAF1A, ZNF48, RPAP1, ZNF250, CBX4, MAP2K3, ERCC8, SMAD5, PEX5L, CCDC102A, KATNA1, CTNND1, CALCOCO1, OBSCN, FAM178B, UBP1, TPCN2, RFWD3, SSBP2, SRSF6, TUBE1, TXNIP, ZNF576, EYA3, ANKZF1, ANKRD60, PRDM8, VARS1, CNTRL, DNAJB1, KCNK12, ZBTB17, ISLR2, CASKIN2, SOAT1, DFFA, HNRNPA0, TMPO, SPTBN5, CIZ1, EPHB1, WNT7B, RBM6, PTPRU, LRRC20, DNAJC1, KIAA0319L, HEXA, STK11IP, MAPK4, TBC1D7, KDM2A, RALGAPA2, GGT7, ROCK1, EOMES, SPON2, SH3BP4, SFPQ, PPIP5K2, TMEM132C, BMP1, SCML2, CEP164, ETV3, CR1, SLC39A1, KANSL3, CCDC15, DHX16, BCL11A, ZNF286A, RIC1, GMDS, EP300, RYK, ZNF512, SOX11, DEDD2, GMIP, SIRT4, TSHZ3, SSBP3, NPHP3, INTS11, SLC29A4, DYNC2H1, SORBS2, RBM5, NCAPD3, POLG, PRPF39, CES1, DMAC2, LCORL, GALNT14, CENATAC, FAM78A, TMEM91, TENT4A, GPSM2, SRRM4, VPS37B, UVSSA, MSI1, PLD3, RELA
